Paper: PMC12492565
Gene lists read by software from the paper's tables and supplementary files (Rummagene). Names were converted to human gene symbols, whatever the organism studied; row order is not kept.

Column: 12943_2025_2437_MOESM2_ESM.xlsx-1021-Gene_lists_in_the_targeted_NGS_panel_from_SYSUCC
Genes (101): TLL2, P4HB, POLD1, ELAC2, MTHFR, SEC31A, ASH1L, PTPRB, RHOT1, PHF6, RSPO2, SOX2, FANCC, LRTM3, ECT2L, HMCN1, OGDH, TTF1, IDH2, PCDH18, BRSK1, FN1, ABCA13, XRCC2, BRCA1, GLB1L3, PRRX1, DICER1, LRRC7, NCAM2, FZD1, AHNAK, DNMT3B, NTRK2, TENT5C, TENM3, H2AC16, TAL1, GNAQ, PTPRD, FLT1, SETD2, ITGB3, DHX35, PLCG1, HCN1, FCRL4, BCL6, KEL, TPR, CDA, SMC1A, EPHA4, ABL1, WDTC1, GPX1, RARA, CYP1B1, SGCZ, AXL, MUTYH, PDGFRA, C8orf34, ETS1, TP53, JAK1, ROS1, XIAP, IGF1, CRKL, CSNK1A1, KRAS, ZFP36L2, BAZ2B, MDM2, SUCLG1, MAPK3, SPRR3, SLC22A16, LCP1, NFE2L3, UMPS, NFKBIA, IL6ST, H3C7, ERCC5, COPS2, RANBP2, ARID1B, CHD9, NRG1, HSD3B1, CNOT4, CDKN1A, FBXW7, PPM1D, CCND2, APOBEC3B, ACTG1, EPHA3, TCF7L2

Column: 12943_2025_2437_MOESM2_ESM.xlsx-1021-Unnamed_1
Genes (102): SPSB4, MLLT3, MYC, LEF1, DHX9, JAK2, PLCG2, BRINP3, NTRK3, SMC1B, CNTN1, POLE, TRAF2, TSC1, SOX9, HDAC4, SUCLG2, CPS1, CYP2A13, BCL9, EPHA5, NCF2, G3BP1, CDH11, NKX3-1, AKAP9, NKX2-1, NRP2, SGK1, IGF2, DNMT3A, PCSK6, RASA1, EPHA7, GLI1, UPF3B, HNF1B, LRP1B, PABPC1, TBL1XR1, FNDC4, IFNG, BBC3, MCC, FGF19, RSPO3, FLT3, EED, TUBA3C, MTRR, CHFR, IMPG1, SLC67A1, SF3B1, H2AC17, KMT2C, PTPRK, PRX, ETV1, TLR4, TERT, PDGFRB, ABCB1, RAC1, PPP1R17, CDKN1B, ARID2, ASMTL, XPC, ACTG2, HSP90AA1, ARAP3, ZMAT3, MDM4, CCNA1, PIK3C2A, KIF5B, H3C8, ELF1, ZFPM2, RIT1, LRRK2, NSD2, GNAS, CCND3, ERG, FGF10, OMD, ITK, ACVR1B, SEMA3A, CSF1R, RPTOR, BRWD1, GRB7, CSNK1G3, FANCD2, RB1, B2M, CACNA1E, BRCA2, DOCK2

Column: 12943_2025_2437_MOESM2_ESM.xlsx-1021-Unnamed_2
Genes (100): PDK1, MAF, USH2A, ABCC1, BCORL1, CDH18, TET1, RUNX1, MMP11, FOXA2, BRD4, SLC22A2, EPHB1, RASGRP1, PALB2, MUC5B, NRXN1, RBM10, ITSN1, TBX15, SNCAIP, SLX4, CDKN2A, BBS9, BTLA, NSD3, CTLA4, TLX3, NLRC3, ING1, IFNGR1, NOTCH1, HNRNPDL, G3BP2, EPHB2, MPL, NCF4, ARFGEF1, RNASEL, ASPM, LGALS8, TUBB3, HSP90AB1, PCSK7, SH2B3, TSC2, CHI3L1, RAD50, FAP, GRIN2A, PLK1, ALB, SULT1A1, H3C10, FGF3, POT1, ASXL1, ETV5, AKT1, MCM3, ACVR2A, JAK3, MYCL, XRCC1, DIAPH1, CNTN5, FANCE, CCNB3, TRAF7, GSK3B, MED12, ELF3, OPCML, PPP6C, FGF12, ZIC3, CYP2C8, ERRFI1, SPOP, GLI2, CADM2, HDAC9, DOT1L, SPTA1, CCNE1, TET2, IGF2R, PABPC3, LYN, DOCK7, BAP1, PIK3C2B, PTPRO, CTCF, KLF4, EEF1A1, RUNX1T1, SEMA3E, FLT4, PSG2

Column: 12943_2025_2437_MOESM2_ESM.xlsx-1021-Unnamed_3
Genes (102): CDH23, FGF14, PPP2R1A, GAB2, PTPRS, PIK3C2G, EPHB6, PRDM16, OR11G2, NOTCH2, AMOT, SDHA, CD274, RBL1, ASTN1, LIFR, SNTG1, SEMA6A, IGF1R, RAD51, ROBO1, TUSC3, RECQL, TFDP1, WIPF1, GSTM5, HECW1, TRIM24, ATM, ESR1, CNTNAP1, JUN, TMEM132D, MRE11, RUNX2, GLI3, HSPA8, SUZ12, CDKN2B, FGF4, PRKN, SRC, MYCN, MMP2, EGFL7, USP6, ABCC11, CTNNA2, TBX22, CALR, BARD1, BRIP1, PSIP1, PDCD11, INHBA, FANCF, MDC1, EPHB4, DIS3L2, ARFGEF2, HOXA11, DPYD, NOD1, PLXNA1, MAP2K1, GRM3, TGFBR2, CHN1, KLHL6, BCAS1, CYP2D6, ETV6, CCT3, PAG1, XRCC3, FOXA1, BUB1, CTNNA1, NCK1, LZTS1, FASLG, SLC22A3, EGFR, JARID2, FOXO1, ELMO1, IGLL5, NTM, H3C11, MYH11, TSHR, CRLF2, AKT2, ACVRL1, SRD5A2, SH2D1A, MEF2B, BCR, ZNF217, PIK3CA, SMAD2, H2BC5

Column: 12943_2025_2437_MOESM2_ESM.xlsx-1021-Unnamed_4
Genes (102): HOXA13, PDE4DIP, H4C9, RXRA, STAG2, USP8, ADAM29, IKZF2, PRDM1, MS4A1, HSPD1, FGFR1, CAMTA1, ABCC2, CTNND1, SRGAP1, MAP2K2, MYH14, SLC34A2, H2BC11, CTNNB1, ANGPT1, BCL2, NOTCH3, MYD88, PAK1, NCOA3, ATR, MECOM, CCT5, DLC1, SNX29, FOXL2, PARP1, IKBKE, ASXL2, CNTNAP5, ZNF384, INPP4A, FAT3, CDKN2C, CIITA, ERBB2, DRGX, KALRN, PTPRT, SVEP1, KDM5A, SDHAF2, MN1, TNFSF11, ARHGAP29, ADGRL2, REL, EPOR, GABRA6, SH3PXD2A, AKT3, TMEM127, EGR3, RAD51B, MACF1, MEN1, NUMA1, BCL10, FGF23, PIK3CB, SERPINA7, ELN, TFDP2, EIF1AX, NOS3, HEY1, FANCG, KLK1, PIK3C3, TXNIP, BTK, ELOC, PLXNB2, RECQL4, FOXO3, KNSTRN, SMAD3, PREX2, HDAC1, CDC73, TRIM58, ROBO2, CYP3A4, OR2T4, PSMB1, CDK13, WNK1, U2AF1, GSTP1, GMPS, CRNKL1, BIRC3, EWSR1, EXT1, YAP1

Column: 12943_2025_2437_MOESM2_ESM.xlsx-1021-Unnamed_5
Genes (102): KDM5C, IKZF3, KRTAP5-5, FOXP1, RAD51C, DTX1, INPPL1, TCF12, ERBB3, PAX5, ROBO3, ARHGAP35, NPM1, YY1AP1, SYNCRIP, IKZF1, GUSB, CUX1, CUL3, NUP107, ANK3, TRIO, FOXQ1, FGF6, CLDN18, SDHB, PTPRU, CEBPA, NCOA4, VEZF1, RET, CDH1, PRF1, RYR1, HGF, CRTC1, WNT5A, PDGFB, H3-4, CYP3A5, CHD1, MAD1L1, NOTCH4, ATRX, MNDA, EXT2, PIK3CG, TMPRSS2, CASP1, PIM1, ALK, GATA1, SLCO1B3, PRKAR1A, ZNF521, CCT6B, TFE3, EME2, HOXA3, NBN, ADAMTS5, MAP2K4, EPPK1, SRGAP3, H1-2, DMD, PSMB5, COL1A1, TYMS, BMPR2, BCL2L1, SHH, KAT6A, OR4A15, PNRC1, SOD2, EZR, MET, ABCG2, PAK3, TNN, HSPH1, CARD11, FAT4, MYH9, SMAD4, VEGFA, GNA13, NUTM1, SETBP1, MEF2C, ATIC, LPP, EIF2AK3, FGFR2, EMSY, FANCL, H2BC12, STAT3, BCL11A, RELN, MSH2

Column: 12943_2025_2437_MOESM2_ESM.xlsx-1021-Unnamed_6
Genes (102): CILK1, SDHC, TP53BP1, BCL11B, TRPC5, KDM6A, PRKAA1, OR4C6, EP300, EPS15, MNX1, CHD1L, MITF, F8, DUSP22, MAGI2, ARID4B, BNC2, NCOR1, COL26A1, PDILT, MAP3K1, NRAS, RAD51D, SI, FLG, AURKA, CSF1, MGA, L3MBTL1, NUP210, TYR, FCGR1A, ABL2, WSCD2, MSH3, INSR, CLP1, PASK, HLA-A, ADCY1, NCOR2, PBRM1, SLIT1, ROCK1, RHOA, PTCH1, H1-3, RYR2, FGFR3, H3-3A, SETDB1, ATP11B, GATA2, GNG2, SOS1, C1QA, DCC, RFC1, SRSF2, VHL, PKD1L2, FRMPD4, ZNF638, RAB35, FUBP1, FANCM, ERBB4, DNAH6, TNFAIP3, IL7R, HNF1A, HOXA9, BCOR, H2BC17, STK11, SYNE1, PTGS1, COL2A1, APC, CASQ2, CD22, CDK12, NQO1, TGFBR1, CYLD, AGO3, POLQ, EZH2, LRP2, ZBTB16, PIK3R1, CHEK1, SMARCA4, ANKRD11, MYO3A, VIM, TCF3, CXCR4, KAT6B, IL10, CASP8

Column: 12943_2025_2437_MOESM2_ESM.xlsx-1021-Unnamed_7
Genes (102): CBLB, NUP93, RPGR, BPTF, PER1, FGFR4, PRKCB, BLM, CBFB, COL5A1, OR5L2, BCL2A1, POM121, RAD52, TP63, ERBIN, SMARCB1, GFRAL, MYOD1, FAM131B, RICTOR, ZC3H11A, AFF1, CLSPN, MSH4, ZNF750, SUFU, HOXB13, UBE2D2, ERCC1, CYBA, KDR, MAPK1, DYSF, INPP4B, MAML2, EIF3A, PAX3, FAS, SIN3A, TAF1, HLA-B, RGS3, KCNJ5, AURKB, FCGR2A, FLI1, DAXX, NF1, MLH1, IRF4, ANKRD30A, SDHD, WRN, SRSF7, CSF3R, NSD1, TNFRSF14, NCSTN, AR, GPC3, H3-3B, SLIT2, DDX3X, TCF4, ACACA, MSH6, RAC2, CDK4, ICOSLG, H1-4, MIB1, CHD4, SF1, SOX10, WWOX, CHEK2, LAMA2, C1S, PTGS2, TRRAP, PCK1, PTCH2, LRP4, EML4, H3C2, NR1I2, ATP12A, SBDS, PKHD1, FUS, DNAJB1, GALNT12, CD33, PIK3R2, ARID5B, HOXC13, IL1RAPL1, VTCN1, EPAS1, AMER1, THBS2

Column: 12943_2025_2437_MOESM2_ESM.xlsx-1021-Unnamed_8
Genes (102): POM121L12, MST1R, BCL2L11, MAX, RAD54L, LRP5, FXR1, H3-5, SERPINB3, TCL1A, H3C3, DNM2, MIOS, PTEN, SMO, CIC, WASF3, CBL, CSMD1, TSHZ2, PRKCI, H2AC6, RAD21, HLA-C, HRAS, NDUFA13, ERCC3, SCUBE2, TOP1, ARAF, C3orf70, CLTC, SOX17, RINT1, IRF6, FCGR2B, PDCD1, EIF4A2, ATP1A1, GIGYF1, TP73, PTPN13, RPS6KB1, SYK, ABRAXAS1, IL21R, ANKRD30B, AXIN1, CYP19A1, KEAP1, ADGRA2, LATS1, ERCC2, FAT1, NTHL1, PMS1, RHEB, MSN, DDX5, COL5A2, NAP1L1, EPCAM, FAM135B, NF2, STAG1, NUP98, NR2F2, MLH3, UBR5, PAX7, ACIN1, FH, CHD6, WT1, BRD2, HOXD11, EPC1, ARNT, PGR, SLC16A1, OR6F1, IRF2, DDR1, TAF15, FLNC, E2F3, ZNF804B, CBR1, CD5L, PLAG1, WWP1, ZFHX3, SF3A1, SMARCD1, MAML3, BMPR1A, GATA3, ID3, CDK6, AFF2, KCNQ2, TJP1

Column: 12943_2025_2437_MOESM2_ESM.xlsx-1021-Unnamed_9
Genes (100): RHOH, PC, KMT2A, BRAF, FMN2, NAV3, PLCB1, IDH1, RPS6KB2, UGT1A1, LRP6, PTPN11, CBR3, LSMEM1, MSR1, CNOT3, POU2AF1, DDR2, OBSCN, CHD8, SPEN, ARID1A, PHF1, IL6, SDC4, TOP2A, PMS2, EPHA1, P2RY8, PDCD1LG2, PTPN2, HOXD13, CD74, FLCN, RAF1, RAD54B, NR4A2, GNA11, CREBBP, MRTFA, SFPQ, COL5A3, TSHZ3, FCGR3A, EBF1, WDR90, BCL3, TBX3, NTRK1, ESR2, BRD3, GPS2, SLC1A2, FANCA, H2AC11, WWP2, SERPINB4, EIF4G3, NFE2L2, ASCL4, TEC, KIT, CYP1A1, ACTB, EPHA2, TLE1, H3C4, XPO1, AXIN2, LATS2, RNF43, HLF, SOCS1, MAP3K13, GKN2, DNMT1, CCND1, TPM3, CSMD3, SMARCE1, CDK8, STAT1, MCL1, HCLS1, APEX1, IRS1, KDM2B, ZFP36L1, ATP2B3, PRKDC, AFF3, MTOR, IRS2, IFITM3, DEK, NFATC4, FYN, TAF1L, ERCC4, FAT2
